Paper: PMC3961297
Source: Rummagene, which extracts columns of genes from supplementary tables. Genes are given as human symbols even where the study used another organism, and not in the table's order.

Column: pone.0092048.s008.doc-0-Symbol
Caption: genes by fold-change increased or decreased in critical illness were revealing (Tables S2 and **S3**)  Top 30 genes decreased in vastus lateralis of ICU patients.(DOC)  Click here for additional data file
Genes (20): IL17D, SMCO1, NME9, BSPH1, MASP1, LGI1, DHRS7C, DPT, LILRA5, MYL3, FBP2, AQP4, VCPKMT, MFAP5, MYLK3, ITGB6, TCAP, LDHB, SLC38A3, C12orf75

Column: pone.0092048.s009.doc-0-Symbol
Caption: change differences between CIM versus non-CIM patients implicated several candidates differentially regulated in CIM (**Tables S4**)  Top 30 genes increased in vastus lateralis of CIM compared to non-CIM patients.(DOC)  Click here for additional data file
Genes (28): CASQ2, PPDPF, SPATA20, KCNS3, DPYSL3, SAA4, CAMK2A, SPX, FREM2, CNNM4, ITIH4, SAA1, SHISA4, RASA3, MYOM3, P4HA1, HDAC5, TNNC1, EPHB1, SYNPO2L, MCRS1, LOXL4, SMCO1, GRIP2, RSPO3, TENT5C, PTP4A3, ATP1B4
